Paper: PMC8590835
Gene lists read by software from the paper's tables and supplementary files (Rummagene). Names were converted to human gene symbols, whatever the organism studied; row order is not kept.

Column: NIHMS1754074-supplement-Table_S5.xlsx-Sheet1-Appendix_Table_5_Data_on_the_function_of_the_genes_associated_with_phenol_concentrations
Caption: the 46 DMRs including five or more probes that encompassed 45 genes (Table 1, **Appendix Table 5**)
Genes (36): FERMT3, MAD1L1, GP9, DNAJC6, NUAK1, SYNGAP1, SPATA13, AQP1, JAK3, GNG11, LDHD, RNH1, RGMA, NFAM1, SLC16A11, GDF2, PLEKHA6, KCNIP2, TNXB, SLC35C1, COL7A1, DAXX, SLC17A9, APOLD1, APC, PEG10, IRF7, CD93, MAFG, FOXG1, PYCARD, HCRT, ZBBX, CLDN6, GNAS, SGCE

Column: NIHMS1754074-supplement-Table_S4.xlsx-Appendix_Table_4-Unnamed_2
Caption: regional analysis identified 180 DMRs associated with pregnancy phenol urinary concentrations (Šidák-corrected p-value <0.05, **Appendix Table 4**)
Genes (134): ARX, PPM1L, ST8SIA4, VAMP5, MAD1L1, TNXB, PBX1, COL7A1, PLXND1, CPA1, TCN2, MPG, CLDN6, PKN1, H1-1, FOXG1, PTPRU, PYCARD, TRIM69, EMP1, SLC17A9, SLFN12, CUEDC1, ASB16, PRF1, APC, IRF7, LRRC8D, TNFRSF9, RGMA, NUAK1, MPIG6B, SLC16A11, PLEKHA6, ATP2B4, SEPTIN9, EN2, TBX3, MFSD2B, ZBBX, IL27, PLCB2, TFAP2E, SORBS2, SIAH1, ADCY3, LAMA4, HSBP1L1, EDIL3, GPT2, PITX2, CYB5R2, KCNIP2, AHCYL2, CCRL2, SCNN1A, GRAMD1B, FRMPD2, ZNF710, APOLD1, ZAP70, GNG11, ADAM15, MAFG, MFAP4, FOXB1, SLC7A5, NR2E1, SLC38A2, SNX29, STARD13, GNAS, CCDC9B, TACR3, LTC4S, ANK1, SLC35C1, PITPNC1, NUMA1, CD93, LDHD, SYTL1, SYNPO, TBX2, YPEL1, ALX1, BCAS4, IQCE, GP9, PTPRN, TLE3, PLEC, HOXA6, NCOR2, JAK3, SELPLG, HIGD1A, AQP1, AMH, STING1, ITPKA, SBNO2, KIAA1614, VWA1, PDGFRB, BCL9, FGF11, ANGPTL2, MEIS1, HCRT, DNAJC6, JARID2, SLC38A10, HOXA10, PPP1R18, AHNAK, SGIP1, SPATA13, IL18BP, N4BP2L1, DIP2C, HNF1B, GDF2, DAXX, ERICH1, RNH1, PDXK, NFAM1, ZC3H12D, DGKZ, AGO2, FERMT3, COL16A1, SYNGAP1
